Paper: PMC4422523
Gene lists read by software from the paper's tables and supplementary files (Rummagene). Names were converted to human gene symbols, whatever the organism studied; row order is not kept.

Column: pone.0126283.s016.xls-Predicted_ECCN_targets-Official_Gene_Symbol; pone.0126283.s015.xls-consensus_full_annotation-gene
Caption: sites. These findings are summarized in Table 3 and depicted in Fig 8, (see **S7 Table**)  Characterization of the 118 NCRG regarding expression regulation by transcription factors.The transcription factor target prediction of all 118 NCRG for both REV-ERBα/β datasets, the BMAL1, and also the RORα/γ dataset is provided. Additionally, the phenotype upon gene knockdown observed [28] and the prediction of “similar to clock gene” [29] are included. The observed circadian expression and OMIM annotations are indicated.(XLS)  Click here for additional data file
Genes (118): ADAM10 ADAM17 AFF1 APC APEX1 APOH ATF1 ATF2 ATIC ATM AVP BBC3 CAB39 CALU CCAR2 CCK CDC27 CDKAL1 CHD4 CLK1 CNOT1 COPS2 CSNK1A1 CSNK2A2 CSNK2A3 CTCF CTNNB1 CUL4B DDB1 DDX6 DHX9 DNM1L DNMT1 DR1 DTL DVL1 DYRK1A EEF1A1 ELAVL1 EPO EZH2 FANCD2 FGF4 FMR1 GADD45GIP1 GPT GRIN2C HBP1 HDAC1 HIPK2 HNRNPM HRAS HSPA4 HTR1B ICE2 IFNAR1 IRF7 KAT6A KAT6B KMT2A MAP4K3 MAPK8 MATR3 MED1 MELK NCOA1 NCOA2 NCOA3 NCOA6 NCOR1 NCOR2 NFAT5 NME1 NMT1 NPAS1 NUCLEOLIN NUP214 OXT PARK7 PAXIP1 PCLAF PCNA PHB2 POLDIP3 POLR2A PPIA PRKDC PSEN1 PTBP1 PTGES3 RBAK RBBP5 RBBP7 RBM14 REST REV3L RPL5 RPS6KB1 SENP1 SMAD4 SMC1A SP1 SPAG5 SPEN SRCAP SUMO1 TIMELESS TNKS TNRC6A TSC1 TSC2 USO1 USP47 WNK1 WRN XRCC5 XRCC6 XRN1

Column: pone.0126283.s014.xlsx-SI_Table5_eccn_predicted_intera-gene1_symbol
Caption: gene were predicted by both methods, 364 interactions were co-expression-specific and 182 were text-mining-specific (**S5 Table**)  List of all newly predicted interactions.The columns “gene1.entrez”, “gene2.entrez”, “gene1.symbol”, and “gene2.symbol” provide the Entrez ids and gene symbols for the two predicted interacting genes, respectively. The Boolean flags “txtmn” and “coxp” indicate interactions predicted by text-mining, and co-expression, respectively. “with.consensus” indicates interactions involving one of the 118 consensus genes, and “overlapping” indicates the interactions predicted similarly by text-mining and co-expression.(XLSX)  Click here for additional data file
Genes (2039): AAK1 AANAT AASDH ABCA1 ABCB1 ABCB4 ABCB7 ABCD3 ABCE1 ABCF1 ABCG2 ABHD18 ABI1 ABL1 ABRAXAS2 ACACA ACADS ACADVL ACAN ACAP2 ACLY ACOX1 ACP4 ACR ACSL1 ACTB ACTL10 ACTL9 ACTN3 ACTR2 ACTR3 ADAM10 ADAM12 ADAM17 ADAMTS13 ADAR ADCY1 ADCYAP1 ADGRD2 ADIPOQ ADM2 ADNP ADORA2A ADORA2B ADRA2A ADSS2 AEBP2 AFF1 AFF4 AFG2A AFG3L2 AFP AFTPH AGA AGFG1 AGGF1 AGK AGO3 AGRP AHCTF1 AHR AHSG AIFM3 AIRE AK1 AKAP10 AKAP11 AKAP13 AKAP9 AKT1 ALAD ALAS1 ALB ALG11 ALG6 ALK ALOX5 ALYREF AMD1 AMH AMN AMZ1 ANAPC4 ANKIB1 ANKRD12 ANKRD13C ANKRD17 ANKRD33B ANKRD50 ANKRD60 ANKRD9 ANO7 ANTKMT AP1G1 AP3B1 AP3M1 AP4E1 AP5M1 APAF1 APC APC2 APEX1 API5 APOA1 APOC3 APOE APOH APP APPBP2 APPL1 AQP6 ARB2A ARC ARCN1 ARFGEF1 ARFGEF2 ARFIP1 ARG2 ARHGAP12 ARHGAP35 ARHGAP5 ARID2 ARID4B ARIH1 ARK2N ARL13B ARMC1 ARMC5 ARMC8 ARNT ARPP19 ART5 ARX ASB16 ASB3 ASCC3 ASH1L ASH2L ASPDH ASPG ASXL2 ATAD2B ATE1 ATF1 ATF2 ATF4 ATF6 ATF7 ATG2B ATG4C ATG5 ATIC ATM ATP11B ATP2A2 ATP2C1 ATP6V1C1 ATP7A ATR ATRX ATXN2 ATXN3 AURKA AVP AXIN2 AZI2 AZIN1 BARHL1 BARHL2 BAX BAZ1A BAZ2A BBC3 BBS10 BCKDHA BCL2 BCL2L1 BCL2L11 BCL6 BCLAF3 BCR BDNF BDP1 BHLHA9 BHLHE23 BHLHE40 BHLHE41 BIK BIRC2 BIRC6 BIRC7 BLOC1S3 BLOC1S6 BLTP1 BLTP3B BLVRA BLZF1 BMAL1 BMAL2 BMI1 BMPR2 BOD1L1 BPNT2 BPTF BRCA1 BRD1 BRD10 BRICD5 BROX BRWD1 BRWD3 BTBD1 BTBD7 BTF3L4 BTRC C10orf88 C10orf95 C14orf180 C19orf25 C1QL1 C1QL3 C1QTNF12 C1QTNF4 C1QTNF8 C1orf35 C20orf144 C20orf204 C2CD4C C3orf18 C3orf38 C5orf22 C5orf24 C9orf50 CA2 CA3 CAB39 CABP2 CACNA1C CACNG1 CACNG8 CALU CALY CAMK2N2 CAMK4 CAND1 CAPN7 CAPRIN1 CARM1 CARNMT1 CARNS1 CASD1 CASP9 CASR CAT CAV1 CBARP CCDC106 CCDC117 CCDC186 CCDC6 CCDC85B CCDC91 CCK CCL1 CCL13 CCL2 CCL4 CCL5 CCN2 CCND1 CCNT1 CCNT2 CCR6 CCSER2 CCT2 CCT4 CCT5 CCT7 CD14 CD164L2 CD2AP CD36 CD38 CD4 CD40 CD40LG CD44 CD82 CDC25A CDC27 CDC34 CDC40 CDC42 CDC42EP5 CDC50A CDC73 CDH1 CDH13 CDK13 CDK17 CDK2 CDK4 CDK5 CDK5R2 CDK8 CDKAL1 CDKN1A CDKN1C CDKN2A CDX1 CEACAM1 CEBPA CEBPB CEND1 CEP120 CEP192 CEP20 CEP290 CEP55 CEP97 CEPT1 CERT1 CFTR CHADL CHAF1A CHD1 CHD2 CHD4 CHD6 CHD9 CHM CHMP2B CHST13 CHST8 CHTF18 CHUK CIART CIITA CILP2 CIMAP1D CLASP1 CLASP2 CLCC1 CLCN3 CLDN1 CLDN23 CLDND1 CLDND2 CLK1 CLNS1A CLOCK CLPSL2 CLPX CLTC CMPK1 CMTR2 CNN1 CNOT1 CNOT2 CNOT4 CNOT6 CNOT6L CNOT7 CNR1 CNR2 COG3 COG5 COG6 COL10A1 COL1A2 COL20A1 COL22A1 COL23A1 COL2A1 COL5A3 COL9A2 COL9A3 COMTD1 COPB1 COPB2 COPS2 CP CPLANE1 CPLX1 CPSF2 CPSF6 CPT1A CRABP1 CRACR2B CRAMP1 CRB3 CRBN CREB1 CREBBP CREBRF CRP CRY1 CRY2 CRYAA CRYBA2 CRYBB3 CSDE1 CSE1L CSF2RB CSH1 CSK CSNK1A1 CSNK1D CSNK1E CSNK1G1 CSNK1G3 CSNK2A1 CSNK2A2 CSNK2A3 CSRNP1 CTAG2 CTBS CTCF CTDSPL2 CTNNB1 CTNND1 CTSE CTU1 CTXN1 CUL1 CUL2 CUL3 CUL4B CUL5 CWC22 CXCL10 CXCL3 CXCL8 CYP17A1 CYP19A1 CYP1A1 CYP1A2 CYP20A1 CYP24A1 CYP26C1 CYP27A1 CYP27B1 CYP2A13 CYP2A6 CYP2B6 CYP2C18 CYP2C19 CYP2C8 CYP2C9 CYP2W1 CYP3A4 CYP3A5 CYP51A1 CYP7A1 CYS1 DAAM1 DARS1 DBP DBT DCAF16 DCAF17 DCAF7 DCTN4 DCUN1D1 DCUN1D4 DDB1 DDHD2 DDIT3 DDX1 DDX17 DDX3X DDX42 DDX52 DDX6 DENND4A DENND4C DENND6A DHCR24 DHFR DHRS3 DHX15 DHX29 DHX36 DHX8 DHX9 DICER1 DIDO1 DIS3 DKC1 DLD DLEU7 DLG1 DLX1 DMBX1 DMRTB1 DMXL1 DNAJA2 DNAJB14 DNAJC10 DNAJC13 DNAJC16 DNAJC21 DNAJC24 DNM1L DNMT3B DOCK7 DOHH DOK7 DOP1A DPP8 DPY19L4 DPYSL2 DR1 DRAM2 DRD4 DRGX DUSP1 DUSP11 DUSP15 DUSP2 DVL1 DYM DYNC1LI2 DYRK1A EBNA1BP2 ECEL1 EDEM3 EDN1 EEA1 EED EEF1A1 EEF2 EFNA1 EFR3A EGF EGFL7 EGFR EGR1 EGR4 EID2 EIF2S1 EIF2S3 EIF3E EIF3M EIF4A1 EIF4B EIF4E EIF4EBP1 EIF4G1 EIF4G2 EIF5AL1 ELAVL1 ELF1 ELF2 ELK3 ELMOD2 ELOC ELP1 EME2 EMID1 EMSY EMX1 ENDOG ENO1 ENPP7 ENTPD8 EP300 EPAS1 EPC2 EPHB1 EPO EPOR EPRS1 EPS15 ERBB2 ERBIN ERCC4 ERCC5 ERCC6 ERCC6L2 ERGIC2 ERLEC1 ERN1 ESCO1 ESPNL ETNK1 ETS1 ETV1 ETV3L ETV6 EVI5 EVX2 EXD3 EXOC1 EXOC2 EXOC5 EXOC6 EXOC6B EXOSC2 EZH2 F12 F3 F7 F9 FAAP20 FABP1 FABP4 FADS1 FAF2 FAM110C FAM110D FAM114A2 FAM120B FAM13B FAM174C FAM177A1 FAM181A FAM222A FAM43B FAM53A FAM76B FAM91A1 FANCD2 FARSB FAS FASLG FASN FASTKD2 FBN2 FBXL15 FBXL20 FBXL3 FBXL4 FBXL5 FBXO11 FBXO28 FBXO3 FBXO38 FBXW10 FBXW11 FBXW2 FBXW4 FCER2 FCN2 FDFT1 FER FERD3L FERRY3 FEV FGD1 FGF10 FGF18 FGF22 FGF3 FGF4 FGFR1OP2 FIP1L1 FKTN FLT3 FMR1 FN1 FNDC11 FNDC3A FOS FOSL2 FOXA2 FOXB2 FOXD2 FOXE3 FOXF1 FOXH1 FOXI2 FOXJ3 FOXM1 FOXN4 FOXO1 FOXO3 FOXO4 FPGT FRS2 FRYL FTCD FTH1 FUT1 FXN FYN FZD9 G2E3 G3BP1 G6PC1 GABPA GABPB1 GABRA1 GABRD GADD45GIP1 GALNT1 GANAB GAPDH GAPVD1 GART GATA1 GATA3 GATA5 GCGR GCN1 GDAP2 GDF1 GDF7 GDI2 GDNF GFI1 GFM1 GFM2 GFPT1 GFRA4 GGN GGT1 GIGYF2 GJA1 GJC2 GLCE GLI1 GLI2 GLI4 GLRA1 GLTPD2 GMFB GNA13 GNAI3 GNB3 GNG13 GNL2 GNPDA2 GNRH1 GOLGA4 GOLGB1 GOLPH3L GOLT1B GOPC GORASP2 GOSR1 GPATCH8 GPR142 GPR150 GPR27 GPR62 GPRASP1 GPRIN1 GPT GRID2 GRIN1 GRIN2B GRIN2C GRIN3B GRM2 GSC2 GSK3A GSK3B GSX1 GSX2 GTF2A1 GTF2B GTF2H1 GTF2H3 GTF2I GTF3C2 GTPBP10 GTPBP4 GUCA2B GUCY2D GUF1 GUSB GYS2 H1-1 H1-7 H2AX H2BW2 HACD2 HACE1 HADHB HAGHL HAPLN2 HAT1 HBP1 HBQ1 HBS1L HCFC2 HCRTR1 HDAC1 HDAC2 HDAC3 HDAC9 HDGFL1 HEATR5A HEATR5B HECTD1 HECTD4 HELLS HERC1 HERC4 HES2 HES4 HES5 HES7 HEXA HGF HIC1 HIF1A HIPK3 HK1 HLF HMG20A HMGB1 HMGXB4 HMOX1 HMX1 HMX3 HNF1A HNF4A HNMT HNRNPA1 HNRNPA2B1 HNRNPAB HNRNPC HNRNPD HNRNPF HNRNPH1 HNRNPH2 HNRNPK HNRNPL HNRNPM HNRNPR HNRNPU HNRNPUL1 HOOK3 HOXA5 HOXB1 HOXC12 HP1BP3 HPN HPRT1 HRAS HRH3 HSD11B1 HSD11B1L HSF1 HSP90AA1 HSP90AB1 HSPA1B HSPA4 HSPA8 HSPA9 HSPD1 HTR1B HUWE1 HYCC2 IARS1 IBTK ICAM1 ICE1 ICE2 ID1 ID2 IDE IDI1 IER5L IFIT3 IFNA1 IFNA13 IFNA2 IFNAR1 IFNG IFRD1 IGF1 IGF1R IGFALS IGFBPL1 IKBKB IKZF5 IL10 IL12B IL13 IL17A IL17C IL17D IL18 IL1A IL1B IL2 IL2RA IL3 IL4 IL5 IL6 ILF2 ILF3 IMMT IMPA1 IMPDH2 INO80 INSM1 INTS2 INTS7 INTS8 IPO11 IPO5 IPO7 IPO8 IRAK4 IREB2 IRF7 IRS1 ITCH ITFG1 ITGA2B ITGAV JAG1 JAK1 JKAMP JMJD1C JPH4 JSRP1 JUN JUNB JUP KAT2B KAT6B KAT7 KBTBD2 KCNC1 KCNC3 KCNE5 KCNF1 KCNG2 KCNJ11 KCNJ12 KCNJ6 KCNK4 KCNK7 KCTD8 KDM1A KDM2A KDM6A KHDRBS1 KIF26A KIF2A KIF2C KIF5B KIFBP KISS1R KITLG KLC3 KLF1 KLF14 KLF6 KLHDC10 KLHL17 KLHL20 KLHL27 KLHL34 KLK15 KMT2A KMT5B KNCN KPNA1 KPNA3 KPNA4 KPNA5 KPNA6 KPNB1 KRABD3 KRAS KREMEN2 KRIT1 KRR1 KRTAP10-1 KRTAP10-12 KRTAP12-4 KRTAP6-1 LARP4 LARP4B LARP7 LATS1 LBR LBX2 LCE1A LCE1D LCE1F LCNL1 LCOR LCT LDHA LDLRAD2 LELP1 LENG9 LEP LGALS4 LGI1 LHFPL4 LHX3 LIM2 LIME1 LIN54 LIN7C LKAAEAR1 LMAN1 LMBR1 LMBRD2 LMTK3 LMX1A LNPEP LNPK LPA LPL LRAT LRPPRC LRRC24 LRRC26 LRRC40 LRRC58 LSM14A LTA LTN1 LY6H LYSMD3 MADCAM1 MAN1A2 MANEA MAOA MAP3K10 MAP3K2 MAP3K7 MAP4K3 MAP4K5 MAPK14 MAPK3 MAPK6 MAPK8 MAPRE1 MARCHF5 MARCHF6 MARCHF7 MARCKS MARK2 MAT2B MATN4 MAX MBNL1 MBP MBTD1 MBTPS2 MCM3 MCM4 MCM6 MCM7 MDM2 MECP2 MED1 MED13L MED23 MED6 MEF2D MEN1 MESP1 MESP2 METAP1 METTL14 METTL15 MFAP3 MFN1 MFSD8 MGA MIA3 MIB2 MICU2 MIEF2 MIER1 MIER3 MIF MIGA1 MINDY3 MIOS MKI67 MKLN1 MLH1 MLLT10 MLXIP MMP13 MMP21 MMP23B MMP7 MMP9 MOB1A MOB4 MON2 MORC3 MOSPD2 MPG MPHOSPH9 MPPED1 MRE11 MRPL3 MRPL42 MRPS27 MSH2 MSH3 MSH6 MT1E MT3 MTF2 MTM1 MTMR2 MTNR1B MTOR MTR MTREX MTRR MYADML2 MYC MYCBP2 MYCN MYF5 MYLK MYO15A MYO9A MYOD1 MYPOP MYSM1 N4BP2L2 NAA15 NAA25 NAA35 NAE1 NAGS NAMPT NANOS2 NBAS NBEAL1 NBN NCAPD3 NCBP1 NCBP2 NCK1 NCOA1 NCOA2 NCOA3 NCOR1 NDUFS1 NEDD1 NEFM NEK1 NEK7 NEMF NEMP1 NEU4 NEUROD1 NEUROD2 NFASC NFAT5 NFIL3 NFKB1 NFKBIA NFKBIB NHERF1 NHLRC2 NIPBL NKTR NKX2-4 NKX2-8 NKX6-1 NKX6-3 NLK NMD3 NME1 NMT1 NOC3L NOG NOL10 NOL11 NONO NOP56 NOS1 NOS2 NOS3 NOTCH1 NOXA1 NOXO1 NPAS1 NPAS2 NPAT NPPC NPRL3 NPW NR0B2 NR1D1 NR1D2 NR1H3 NR1H4 NR1I2 NR1I3 NR2E1 NR4A2 NR5A1 NRL NRTN NSD3 NSF NSRP1 NT5C2 NT5M NTN3 NUCLEOLIN NUDT18 NUDT21 NUDT22 NUFIP2 NUP160 NUP188 NUP205 NUP43 NUP54 NUTM2F NXNL1 NYAP1 NYX ODF2L ODR4 OGA OLIG1 OPA1 OPN1MW OPN1SW OPN4 ORC2 ORC3 ORC4 ORC5 OSBPL11 OSBPL8 OTOS OTUD4 OTX2 OXLD1 OXT PABIR1 PABPC1 PACRGL PAEP PAFAH1B1 PAH PAICS PAIP1 PAK2 PALS1 PAN3 PAPOLA PAPOLG PARK7 PARP1 PATL1 PAX7 PAXX PBRM1 PC PCDH8 PCK1 PCMTD1 PCNX1 PCNX4 PCP2 PCSK1N PDCD11 PDCD6IP PDCL PDE4A PDE4C PDIA6 PDK4 PDS5A PDS5B PER1 PER2 PER3 PEX1 PEX11G PEX13 PEX16 PGBDF PGC PGGT1B PGM3 PHACTR4 PHAX PHB2 PHETA1 PHF20L1 PHF21B PHF3 PHF6 PHIP PHKB PHOX2A PHTF2 PI3 PIAS1 PIBF1 PIGK PIGN PIK3C2A PIK3C3 PIK3CA PIK3CB PIK3R1 PIK3R4 PIKFYVE PIP5KL1 PITPNB PITX2 PITX3 PKLR PKN2 PLAT PLAU PLCG2 PLD1 PLEC PLG PLK1 PLK5 PLPPR3 PLRG1 PMAIP1 PML PNPLA8 POLK POLR2B POLR3F POM121C POMC POT1 POU1F1 POU3F1 POU3F3 POU5F1 POU5F2 PPARA PPARD PPARG PPARGC1A PPHLN1 PPIH PPIL4 PPIP5K2 PPM1B PPP1CB PPP1CC PPP1R12A PPP1R15A PPP2CA PPP3CB PPP4R2 PPP4R3B PPP6C PPP6R3 PPWD1 PRAP1 PRDM12 PRDM13 PRELID3B PRKAA1 PRKAA2 PRKACA PRKCA PRKCG PRLH PRLR PRMT5 PRMT9 PROP1 PRPF39 PRPF40A PRPF8 PRPH PRR14L PRR18 PRR22 PRR30 PRR35 PRR7 PRRC1 PRRC2C PRSS1 PRSS36 PRSS41 PRSS57 PRX PSMC4 PSMC5 PSMD1 PSMD14 PSMD5 PSME3 PSME4 PTAR1 PTBP1 PTF1A PTGER1 PTGES3 PTGS2 PTH2 PTK2 PTPA PTPN11 PTPN4 PTPRN PTX4 PUM2 PUS7L PVALEF PWP1 PWWP2B PXN PYROXD1 QRFP QRICH1 QSER1 R3HCC1L R3HDM1 RAB10 RAB11FIP2 RAB14 RAB18 RAB21 RAB22A RAB28 RAB3GAP1 RAB3GAP2 RAB6C RABEP1 RABGAP1 RACK1 RAD17 RAD50 RALGAPB RANBP2 RANBP6 RAP1GDS1 RAPGEF5 RAPGEF6 RARA RASA1 RASA2 RASL10B RASSF7 RASSF8 RAX RAX2 RB1 RB1CC1 RBAK RBBP5 RBBP7 RBBP8NL RBM12B RBM14 RBM26 RBM27 RBM33 RBM41 RBMX RBPJ RC3H1 RC3H2 RCHY1 RDH5 REEP3 REL RELA RELCH RELN REN REST REV1 REV3L RFC1 RFX7 RGPD3 RGPD5 RHBDD3 RHEB RHO RHOA RHOT1 RICTOR RIF1 RIGI RIMOC1 RIOK2 RLIM RLN3 RMP64 RNASEH2A RNF111 RNF139 RNF38 RNFT1 RNGTT RO60 ROBO1 ROCK1 ROCK2 ROR2 RORA RORB RORC ROS1 RPAP2 RPAP3 RPE RPL32 RPRD2 RPRML RPS6KB1 RPS6KC1 RRM2B RRP1B RSBN1L RSF1 RSL1D1 RSPO4 RSPRY1 RSRC1 RTF1 RTN4RL2 RUFY2 RUNX1 RUNX2 RXFP3 RXRA RYK S100A6 S100A9 SAAL1 SAC3D1 SACM1L SAE1 SAMD11 SAPCD2 SAR1B SASS6 SBK1 SBNO1 SCAF11 SCAMP1 SCD SCFD1 SCN2A SCN8A SCNN1D SCRN3 SCT SCYL2 SDAD1 SDC2 SEC23IP SEC24B SEC31A SEC63 SELE SELENOV SENP1 SENP5 SENP6 SEPHS1 SERBP1 SERINC3 SERPINE1 SETD1A SETD2 SETX SF3A1 SF3A3 SF3B1 SF3B2 SF3B3 SFRP2 SGK1 SH2D6 SH3GLB1 SHOC2 SHPRH SIKE1 SIN3A SIRT1 SIRT2 SIRT3 SIRT4 SIX5 SIX6 SKA2 SKP1 SKP2 SLAIN2 SLC10A7 SLC16A8 SLC1A3 SLC25A40 SLC25A46 SLC25A47 SLC30A5 SLC30A6 SLC30A7 SLC30A9 SLC35A1 SLC35A3 SLC35A5 SLC35B3 SLC35D1 SLC35F5 SLC35G6 SLC38A9 SLC39A9 SLC4A1AP SLC9A6 SLF2 SLMAP SLU7 SMAD1 SMAD2 SMAD3 SMAD4 SMAD5 SMARCA5 SMARCAD1 SMC1A SMC3 SMC4 SMC5 SMC6 SMCHD1 SMIM15 SMNDC1 SMTNL2 SMU1 SNAI3 SNAPC3 SNORC SNRNP200 SNRNP48 SNTA1 SNW1 SNX13 SNX14 SNX16 SOCS4 SOHLH1 SOS1 SOS2 SOWAHA SOX3 SOX9 SP1 SP9 SPAG5 SPARC SPAST SPATA2L SPEF1 SPEN SPG11 SPICE1 SPIN1 SPMIP8 SPOPL SPPL2C SPRN SPSB2 SPTLC1 SRC SRCAP SREBF1 SREK1 SREK1IP1 SRFBP1 SRI SRP72 SRPK3 SRRM3 SRSF10 SRY SSC5D SSTR3 STAG1 STAG2 STAM2 STAT1 STAT3 STAU2 STIP1 STK32C STRN STRN3 STT3A STT3B STX17 STXBP3 STXBP4 STYX SUCO SULT1E1 SUMO1 SUPT16H SUPT20H SUZ12 SV2A SYNRG TAB2 TACC3 TAF2 TAOK1 TAOK3 TARDBP TASOR TASOR2 TAX1BP1 TBC1D15 TBC1D23 TBCK TBK1 TBL1XR1 TBP TBX10 TCAIM TCERG1 TCERG1L TCF12 TCF15 TCF24 TCF3 TEAD1 TEDC1 TEDC2 TEF TEKTIP1 TENT2 TENT4A TENT4B TEX13B TFAP2E TFG TGFB1 TGM2 THAP6 THAP8 THOC2 THRA THRB THRSP THUMPD3 TIGD3 TIMELESS TIPRL TLK2 TLR2 TLR4 TLX2 TM9SF2 TM9SF3 TMED7 TMEM106B TMEM121B TMEM131 TMEM151A TMEM160 TMEM161B TMEM167A TMEM168 TMEM184C TMEM198 TMEM200B TMEM209 TMEM221 TMEM239 TMEM267 TMEM52 TMEM61 TMEM68 TMEM87A TMEM89 TMF1 TMIGD2 TMOD3 TMPRSS9 TMTC3 TMX3 TNF TNFRSF4 TNFRSF8 TNKS TNKS2 TNNT2 TNNT3 TNPO1 TNRC6A TNRC6B TOGARAM1 TOP2B TOPBP1 TOPORS TOR1AIP1 TOR1AIP2 TP53 TP53BP1 TP53I13 TP73 TPGS1 TPP2 TPSD1 TRAM1 TRAP1 TRAPPC11 TRAPPC13 TRAPPC6B TRAPPC8 TRIM23 TRIM28 TRIM33 TRIM65 TRIM71 TRIP11 TRIP12 TRMT13 TRMT1L TRNT1 TRPC3 TRPM7 TRUB1 TSC1 TSC22D3 TSGA10IP TSLIG2 TSLIG3A TSNAX TSPO TTBK1 TTC14 TTC21B TTC3 TTC33 TTLL10 TTR TUG1 TUT4 TWF1 TWIST1 TXNDC9 TYMP TYRO3 U2AF2 U2SURP UBA2 UBA3 UBA5 UBA6 UBE2K UBE2Q2 UBE2V1 UBE2W UBE3A UBE4A UBLCP1 UBN2 UBQLN1 UBR1 UBR2 UBR3 UBR5 UBXN2B UBXN4 UBXN7 UCHL5 UCMA UCN UCP2 UEVLD UFL1 UFM1 UFSP1 UHMK1 UNCX UPF2 URI1 USF3 USH1G USO1 USP14 USP16 USP24 USP25 USP33 USP38 USP39 USP45 USP47 USP8 USP9X USPL1 UTF1 UTP14A UTP15 UTP20 VAMP4 VAX2 VDR VEGFA VENTX VEZT VHL VIPR2 VIRMA VPS13A VPS13B VPS13C VPS26A VPS35 VPS36 VPS37D VPS41 VPS45 VPS50 VPS8 VSTM2B VTA1 VWC2 WAC WAPL WASF2 WASHC4 WDHD1 WDR11 WDR3 WDR36 WDR43 WDR44 WDR47 WDR48 WDR5 WDR7 WDR75 WDR86 WDR90 WEE1 WFIKKN1 WFIKKN2 WNT1 WNT6 WNT9B WRN WWP2 XIAP XPO1 XPO4 XRCC1 XRCC6 XRN1 XRN2 YJEFN3 YME1L1 YTHDC2 YTHDF3 YWHAQ ZAN ZAR1 ZBED11 ZBTB1 ZBTB11 ZBTB33 ZBTB35 ZBTB41 ZC3H14 ZC3H7A ZDHHC13 ZDHHC17 ZDHHC19 ZFC3H1 ZFP36 ZFPM1 ZFR ZFR2 ZFTA ZGPAT ZHX1 ZMPSTE24 ZMYM2 ZMYM4 ZMYM6 ZNF146 ZNF148 ZNF189 ZNF205 ZNF207 ZNF260 ZNF280C ZNF280D ZNF292 ZNF383 ZNF384 ZNF444 ZNF446 ZNF451 ZNF484 ZNF490 ZNF497 ZNF507 ZNF517 ZNF524 ZNF562 ZNF575 ZNF579 ZNF628 ZNF638 ZNF644 ZNF652 ZNF653 ZNF654 ZNF721 ZNF747 ZNF775 ZNF776 ZNF780A ZNF780B ZNF784 ZNF805 ZNF837 ZNF845 ZNHIT6 ZSCAN1 ZYG11B ZZZ3

Column: pone.0126283.s015.xls-consensus-symbol
Caption: with Mendelian diseases as listed in the Online Mendelian Inheritance in Men dataset (OMIM) (**S6 Table**)  Characterization of the 118 predicted NCRG regarding disease-related annotation.Annotations from OMIM, gad, and the KEGG database were integrated in addition to SNPs. Genetic association database (gad), KEGG pathway annotation, traits that significantly associate with the gene as provided in the Ensemble database (gwas_trait, gwas_pval, gwas_pubmed_id), the number of non-synonymous SNPs found in the gene (nonsyn_count, nonsyn_norm), the Uniprot database derived protein domains (up_seq_feature), the Gene Ontology biological processes annotations (goterm_bp), and the Gene Reference into Function (generif).(XLS)  Click here for additional data file
Genes (35): ADAM10 ADAM17 APC ATIC ATM AVP CDKAL1 CLK1 CTCF CTNNB1 CUL4B DNM1L DNMT1 DYRK1A EPO EZH2 FANCD2 FMR1 HRAS KAT6B KMT2A MATR3 NME1 NUP214 PARK7 PSEN1 RPL5 SMAD4 SPEN SRCAP SUMO1 TSC1 TSC2 WNK1 WRN

Column: pone.0126283.s015.xls-cor-symbol
Genes (323): AAAS ABCB7 ACTG1 ADAMTS13 ADAR ADSL AFG3L2 AGK AGPS AIRE AKAP10 AKAP9 ALDH18A1 ALG11 ALG6 AMH AMN ANKRD11 AP3B1 AP4E1 ARC ARFGEF2 ARID1A ARID1B ARL13B ARX ATP2A2 ATP2C1 ATP7A ATR ATRX ATXN10 ATXN2 ATXN3 ATXN7 BBS10 BLOC1S3 BLOC1S6 BMPR2 BPNT2 BRAF BRWD3 BUB1B CABP2 CARD9 CBFB CBL CCDC6 CCT5 CD2AP CDC6 CDK4 CDKN1C CEP290 CEP57 CHD2 CHD8 CHM CHMP2B CHUK COG5 COG6 COL9A2 COL9A3 CPLANE1 CRBN CRIPT CRYAA CRYBB3 CSH1 CUL3 CYP26C1 DARS1 DARS2 DBT DCAF17 DDHD2 DICER1 DIP2B DKC1 DLAT DLD DOK7 DPM1 DRD4 DYM ECEL1 EEF2 EFTUD2 EIF2B1 EIF4G1 ELAC2 ELP1 ENO1 ERCC4 ERCC5 ERCC6 ERCC6L2 ESPN F12 FANCI FASTKD2 FBXL4 FBXO38 FGF3 FKTN FOXE3 FTCD GATAD2B GCGR GDF1 GFM1 GFPT1 GIGYF2 GJC2 GLUD1 GMPS GNAI3 GNPAT GOLGA5 GOPC GUCY2D HARS1 HCFC1 HES7 HMX1 HNRNPA1 HOXB1 HPS3 HSPD1 HTT HUWE1 IDH3B IFT80 IGFALS IMPDH2 IRAK4 ITCH KANSL1 KARS1 KCNC3 KIF22 KIF2A KIFBP KISS1R KLF1 KLF6 KRAS KRIT1 LARP7 LARS1 LBR LEMD3 LHX3 LIM2 LMAN1 LMBR1 LMBRD1 LRBA LRPPRC MAGT1 MAP2K2 MBTPS2 MCM4 MCM6 MED12 MED13L MED17 MED23 MESP2 MFSD8 MGME1 MIB1 MRE11 MRPL3 MSH2 MSH3 MSH6 MTM1 MTMR2 MTRR MYO15A MYO9B NAGS NBAS NDUFS1 NEK1 NHP2 NIPBL NOP56 NRAS NSD3 NSUN2 NT5C2 NUP155 NYX OPA1 ORC4 PAFAH1B1 PDZD7 PEX1 PEX13 PEX16 PHB1 PHF6 PHF8 PHKB PHOX2A PICALM PIGN PIK3CA PIKFYVE PITX3 PMS2 POLA1 PRKAR1A PROP1 PRPF8 PRPS1 PRX PTF1A PTPN11 RAB18 RAB28 RAB3GAP1 RAB3GAP2 RAD21 RAD50 RANBP2 RAP1GDS1 RARS2 RASA1 RAX RB1 RB1CC1 RBM10 RBPJ RNASEH2A RNF139 RNF6 RP2 RPL10 RPL15 RPS6KA3 RRM2B RSPO4 RTN4R SAR1B SART3 SCT SEC63 SECISBP2 SETD5 SETX SF1 SF3B1 SHOC2 SIX5 SIX6 SKIC3 SLC33A1 SLC35A1 SLC35A3 SLC35D1 SLC9A6 SMARCAD1 SMC3 SMCHD1 SNRNP200 SOS1 SOX3 SPAST SPECC1L SPG11 SPTLC1 SRP72 SS18 STT3A STT3B TAB2 TACC3 TAF2 TARDBP TCF12 TDP1 TET2 TFG TIA1 TMPO TNFRSF4 TOP2A TOPORS TRAPPC11 TRIM33 TRIP11 TRNT1 TRPM7 TSG101 TTC21B TTF2 TULP1 UBE3A UBR1 UMPS UNG UQCRC2 USH1G UTP4 VCP VPS13A VPS13B VPS35 VPS45 WASHC5 WDR11 WDR36 WNT1 XIAP YARS1 ZFYVE26 ZMPSTE24 ZNF592 ZNF644

Column: pone.0126283.s015.xls-txtmn-symbol
Genes (367): AANAT ABCA1 ABCB1 ABCB4 ABCB6 ABCG2 ABL1 ACACA ACADS ACADVL ACAN ACOX1 ACR ACTB ACTN3 ADIPOQ AFP AGA AGRP AIFM1 AIP AK1 AKT1 ALAD ALAS2 ALB ALK ALOX5 ANTXR2 APOA1 APOA5 APOC3 APOE APP ARNT ASPSCR1 ATXN1 AURKA AXIN1 AXIN2 BAX BCKDHA BCL2 BCL6 BCR BDNF BLVRA BMPER BRCA1 BRCA2 CA2 CACNA1C CAPN10 CASP8 CASR CAT CAV1 CCL11 CCL2 CCL5 CCND1 CD36 CD4 CD40 CD40LG CD44 CD82 CDH1 CDKN2A CEBPA CFD CFTR CHEK2 CITED2 CLDN1 COL10A1 COL1A2 COL2A1 CP CPT1A CRADD CRTC1 CSF2RB CXCL12 CYC1 CYP17A1 CYP19A1 CYP1B1 CYP24A1 CYP27A1 CYP27B1 CYP2A6 CYP2B6 CYP2C19 CYP2C8 CYP2C9 CYP3A5 DDIT3 DHCR24 DHFR DISC1 DNMT3B EDN1 EGF EGFR EIF4E ELANE EPAS1 EPOR ERBB2 ESR1 ETV6 F7 F9 FADD FAS FBN2 FECH FGD1 FGF10 FLT3 FN1 FOXF1 FOXP3 FTH1 FUT1 FXN G6PC1 GABRA1 GABRD GATA1 GATA3 GBA2 GCK GDNF GFI1 GGT1 GJA1 GLA GLI2 GLIS3 GLRA1 GLRX5 GNB3 GNRH1 GPHN GRIN1 GRIN2B GUSB GYS2 H6PD HADHB HBG1 HDAC6 HEXA HGF HK1 HMBS HMOX1 HNF1A HNF4A HNMT HPRT1 HSD11B1 HYCC1 ICAM1 IFNG IFNL3 IGF1 IGF1R IGF2BP2 IKBKB IL10 IL12B IL13 IL17F IL1B IL2 IL23R IL2RA IL6 IRF1 IRF5 IRS1 ITGA2B JAG1 JUP KCNJ1 KCNJ11 KDM6A KISS1 KIT KITLG LCT LDHA LEP LGI1 LITAF LPA LPL LRAT LRP5 LRP6 LTA MAGEL2 MAOA MAP2K1 MAPT MAX MBL2 MDK MDM2 MECP2 MEN1 MIF MLH1 MMP1 MMP13 MMP9 MSR1 MTNR1B MYB MYC MYCN MYLK NEUROD1 NEUROG3 NF1 NFKBIA NHERF1 NIN NKX2-1 NLRP1 NLRP12 NOG NOS1 NOS2 NOS3 NOTCH1 NR0B2 NR2E3 NR2F1 NR3C1 NR5A1 NRL NSDHL NTRK2 OAS1 OPN1MW OPN1SW OTX2 PAH PAX5 PAX6 PAX7 PAX8 PBX1 PC PCK1 PDE6B PGK1 PHEX PIK3R1 PITX2 PKLR PLAT PLAU PLCG2 PLEC PLG PML PNP POMC POU1F1 PPARGC1B PRG4 PRKAG2 PRKCD PRKCG PRKRA PRLR PROK2 PRPH PRRT2 PRSS1 PTEN PTHLH RAB23 RAF1 RARA RBM8A RDH5 RELN REN RET RETN RHO ROR2 RPGR RTEL1 RUNX1 RUNX2 SCD SCN2A SCN8A SDHA SDS SELE SERPINE1 SGCD SLC1A3 SLC2A2 SLC2A4 SLC30A8 SLC5A1 SMAD1 SMAD3 SNCA SNIP1 SOX9 SP7 SRC SRY STAT1 STAT3 STAT4 STIM1 STK11 STRADA SUCLA2 TAT TBP TBX21 TCF3 TCF7L2 TEAD1 TERT TF TFE3 TG TGFB1 TH THRA THRB TLR2 TLR3 TLR4 TNFRSF1A TNFSF11 TNNT2 TNNT3 TP53 TP73 TTR TWIST1 TYK2 TYMP UBB UCP1 UCP2 UCP3 UGT1A1 VDR VHL VIM VWF WNT5A
